Paper: PMC5063002 (part 2 of 2)
Gene lists read by software from the paper's tables and supplementary files (Rummagene). Names were converted to human gene symbols, whatever the organism studied; row order is not kept.

Column: supp_gkw765_nar-02048-h-2016-File007.xlsx-B_DEGs_in_DENV-infected_hNPCs-Gene_symbol
Caption: SUPPLEMENTARY DATA
Genes (1619): ZNF618, EXO1, HS6ST1, RNF223, CCNE1, CCDC163, CDT1, COL13A1, CHORDC1, TYSND1, KNL1, SMO, IRAG1, AURKC, NTM, NDE1, BRI3BP, NKX3-2, PLIN5, DMP1, SPATA32, NKD1, CSRNP1, LY75, LAMA1, NIBAN3, ACBD7, AQP8, BEND3, DUSP9, RNF182, IGF2, SLC16A1, DEDD2, PRR11, GPC2, STK40, CLIC3, GAGE12G, DMRTA1, NR0B1, C14orf132, TUBE1, CCDC81, AVPI1, MMP27, AHSA1, CYYR1, KANK2, VGF, SIGLEC1, KCNK2, MKI67, PER2, NFE2L2, NPPC, GALNT1, MIS18BP1, GAGE12B, RSPH6A, POU3F3, PTPRN, ENDOU, EGR4, RXRA, SH3PXD2B, CXXC4, ITPKA, GINS2, HCN1, UCP2, AIF1L, FPGT, ZNF730, TERT, DUSP4, LZTS1, IRF2BP2, SDCBP2, GATM, LRP2, NUDT4, EPHB4, MEGF6, IL17C, ACKR3, TGM6, ASPM, TGFBR2, PI15, MAPK15, ATP10A, NANOS2, GPCPD1, IDH2, CMTM3, STIL, NRGN, POU3F1, HMGB1, CD6, CST3, PALM2AKAP2, KISS1, POLA2, USP36, BAG2, TMEM177, FBN2, ITGB8, PLA2R1, PLCH2, NEIL3, MEGF10, RAB39B, CENPM, MLC1, ANTXR1, SLC35F2, FKBP10, DNAJB2, BOC, PON2, RAB43, ZFP36, DTNA, KIF15, MAJIN, EPHB1, NTSR1, RNASE4, SYT17, PODXL, SOX2, EIF2AK3, CDCA2, BAZ1A, STIP1, MISP, SLC18A1, PDE1B, CNN1, GYG2, MAFG, CHRNB4, GSTM1, NWD2, SLC25A25, VWA5B2, PLA2G4C, MKRN3, SEPHS1, ZNF107, SLC38A8, DMRTA2, H2BC15, ZBTB38, ARHGAP31, PARP4, BUB1B, GPR35, PAQR8, GPHA2, ALDOB, SIAH2, PREX1, TMEM98, PDGFRB, APCDD1, CDH20, KIF20A, SLC22A7, PPP1R15A, SLC39A8, CALB1, C16orf90, EOMES, MAP2K3, MEIS2, PYCR3, ANO1, CDH7, PDIA2, ANP32E, MRPS14, FLNC, HMOX1, CDK18, HSPG2, SIGLEC10, SPATA31C1, CLDN1, PTCH1, IRGM, GAREM2, AKNAD1, OVGP1, GARIN1B, ADAM32, PPFIA3, DDIAS, RNASEH2A, GPR3, RASGRP3, TTK, SYNM, SOX3, SKAP1, MCM5, CD53, FBLN7, THSD1, EPS15, SELENOS, PLA2G10, TUFT1, NDP, POLD3, TRPC5OS, COL5A1, CAV2, GLB1L2, SLC1A4, PNMA6A, NELL2, H2AX, LRRC20, COL6A5, SGMS2, EYA1, TSPAN14, HSD3B7, PRPS2, TMEM225B, ANK1, CCL20, COL18A1, OSBPL6, TFAP2C, PYCR1, GALNT2, DSCC1, HAO2, GOLGA6B, HERPUD1, KIF22, COL9A2, CDCA4, TMSB15A, RTKN, GINS1, GNMT, SNCAIP, TNFRSF12A, NFATC2, CACYBP, MDFI, CHRM4, CD74, LTBP1, CALCA, ABCB1, NFE2L3, F2RL2, SPINK4, TTYH2, CYP3A43, METRN, NTRK1, TRIL, FBN3, LIX1, RUMY2, NPAS4, YAP1, CPEB1, MYD88, CIBAR2, PPARGC1A, SPMIP6, TMPO, FDPS, HMCN2, PBK, OR51E2, SLC36A1, HASPIN, ADGRF4, NGFR, FBXO17, WNT7A, CLDN2, FZD1, PIP5KL1, GLYCTK, WNT5B, NHSL1, TRIM66, CEMIP2, CFAP45, DENND11, P2RX5, BEND6, TMTC4, CDCA7, SLC6A9, NCOA7, KCNA5, CDK2AP2, TMEM100, DUSP16, NOTCH1, TUBA1A, IL12RB2, CDKN1C, LARP6, DNAH11, ZFAND2A, IL5RA, DIPK2A, MAFF, C5AR1, COL4A6, KIRREL1, FAT4, NUTM2F, MAD2L1, ERICH3, ZBTB7B, PCLO, HSPD1, ATP11C, SLC44A3, DYSF, OTX1, CAVIN1, PPP2R5B, CASP3, CENPE, BAG3, CKS1B, GJA1, NGF, SERPINI2, ID4, RSPO1, SPC24, MOXD1, ITGA2B, MYBL1, HES5, SLC18B1, CKAP2L, DLL1, HOMER1, GSX1, BMP7, NKX2-2, SALL1, COL4A2, FANCB, SATB2, CHAC1, DUSP10, SMC2, MYBL2, VHLL, SRMS, PDPN, NCKAP1L, C11orf87, ALDH1A2, GRM2, NEUROD1, SLC29A2, SLC40A1, CKM, CORIN, CSRP1, CSF1R, C16orf96, ESPL1, ADCY8, TRIM48, MYH3, ASB16, RAD51AP1, LMNTD2, HILPDA, COL4A5, CASS4, LOXL1, IL17REL, ANKRD2, GPR62, FZD4, MRPL18, HMMR, SSH3, XYLT1, NEBL, DNPH1, GPNMB, VRK1, FN1, HSPE1-MOB4, MTAP, SLC7A1, NFATC4, CIMIP2C, ITPKB, CCDC8, DLK1, TGFBR3, POLR2H, SPATA31H1, TIGD5, CLCN1, SLC16A13, EXTL2, LMO3, TIMP3, CASQ2, GDF15, MELK, C2orf72, NHLH2, ZNF488, TLR9, FIGNL2, TUBA1B, NTNG2, ZNF483, BLCAP, ENG, SMIM3, TRIM69, RNF144B, HMGB3, LEFTY1, SULF1, WDR86, TK1, NXPH2, SDK2, RASL11B, FEZF1, H3C4, TYRP1, KDF1, NLRP2, GAD2, SKA3, NOP58, HMGN3, RBP1, OLIG1, KLRC4-KLRK1, LDLRAP1, SIX5, SIX3, RHPN1, DEPDC1B, NFKBIZ, PNPLA1, RFPL2, PRSS35, REEP6, NCF1, GLB1L3, DDIT4, IARS1, MIOX, SRRM4, MFAP2, GDF10, COL3A1, TRH, SPAG5, POTEJ, PRDM13, IGFBP2, KIT, FAM107A, DPP6, LRRC10B, HMG20B, HYCC1, CA8, NEK11, INAVA, NPFFR2, ACACB, CMKLR2, GEN1, STMN1, FCER1A, HK2, NEDD4, CEP152, SPARC, MAP1LC3A, STMN4, PLXND1, FANCD2OS, HES6, HSPB8, SLC28A1, IL10RA, CD28, STRA6, KIF2C, EYA2, GRPEL2, TARS1, ZNF442, NLRP3, IGDCC4, SRPRB, PGA4, ASB13, RFX4, LYPD6, LFNG, GINS3, SCGN, FOXN4, ARAP3, PRDM7, KCNMB2, FZD7, ETV5, TTF2, CENPU, ARAP2, KCNAB1, CHAF1A, PLAU, ADAMTSL3, SLC7A11, NCALD, DBF4B, ACRBP, ATF3, TMEM144, KCNG2, ATP2B4, ACTN3, COL1A2, CNTN3, SH2D3C, INCENP, DNAH5, MMP15, TGFB2, GFRA1, MYRFL, SHF, SLC45A3, PLEKHG3, PLEKHA4, S100A16, MBNL2, C1QL1, RGR, ECEL1, CPAP, CKAP2, TICAM2, THEMIS, COPZ2, ANGPTL1, HSPA9, XBP1, KNTC1, PLD2, CCNP, CTSW, TUBA1C, GCNT2, SYNJ2, CDC25B, TRIM59, BHLHE22, BRINP1, RACGAP1, FGD3, ARSJ, TPBG, SOX1, C17orf67, CLEC17A, FNIP1, LRRC55, CELSR1, ETFB, BEND4, TRPM5, MAP3K5, CFAP43, SIAH3, CRB2, DKKL1, CARS1, FUT6, CCDC88B, PROX1, RINL, TTC12, HELLS, FUT3, ST8SIA3, MGARP, AASS, ASF1B, RSPO3, DLL3, NPC1L1, IFI44L, INPP5B, HSPE1, INPP5J, LRP5, PTPRZ1, KLF5, SGO2, CCDC27, ITPRIP, TIMM44, PDE1A, MYLK2, RASSF2, F7, ESRRG, ARL6IP6, ITGAL, FGFR2, COCH, MGAM, SLC16A6, PDZK1, IQGAP3, LIPI, CEBPB, SCARA3, AURKA, TMEM129, BLM, NCAPD2, TOP2A, N4BP2L1, SERPINH1, ROBO3, TYMS, ANLN, LRP2BP, ATXN1, SGK3, PDGFD, WFDC2, PRCD, EFNB1, SYT2, HMGA2, TMPRSS9, C20orf96, SPTBN5, SLC6A15, TCF4, ACAA2, TNC, DSCAML1, TSKU, GAGE12I, ADGRA3, MTHFD2, SH3GL2, ESPNL, MSANTD1, APBA2, RHOJ, BCL2L10, FBXW4, DBI, HNRNPAB, PTX3, DMGDH, CENPI, PHGDH, RASGRF1, CPXM1, GPRC5C, ANXA3, ULBP1, CATSPERD, AGO1, GAGE12D, CRABP1, DECR1, PBXIP1, XPOT, CDK1, E2F3, OSM, RMI2, PDXK, CHRDL1, NEUROG2, GAGE12E, CAMK2B, SORCS2, NR2E1, LDLRAD2, LRIG1, PSRC1, FERMT3, MACF1, TMEM123, HSPA2, PDE10A, FANCL, PDE6G, KIF14, SLC7A5, PCYT1B, EIF4EBP1, TENT4B, BHLHE23, FAM110A, DLX6, DISP3, SLC9A5, MEF2A, DLGAP1, RRM2, UBALD1, ARID5A, UBXN11, SMARCA2, TAF1D, OAF, SHH, NHERF1, TPTE2, DHCR24, BBC3, FRAT1, KLF6, STKLD1, PTPRU, ATF5, LURAP1L, TSHB, KBTBD13, SLC4A5, MMP2, GSDMD, SGK2, CIP2A, TRPV3, USP18, ISG20, CDK2, KIF4A, FSCN3, TINAG, SLC10A5, ORM2, WSB1, P4HA2, VIP, PGGHG, FUT7, TRIB3, SEC24D, LPAR5, SLC6A20, CIART, C6orf118, RYR1, CLMN, RUMY1, AGRN, ZIC3, PAX6, SCUBE3, DDR2, DLX1, YARS1, SNX7, BPIFC, PYY, SNAPC1, IGF2BP1, P2RX3, LIPG, MAP1LC3B2, EPHA7, PCDH8, ACSF2, USP53, PGA3, WLS, EPHX1, SAMD4A, SLC2A6, IL32, SYNGR3, TTLL6, CX3CL1, KCNK3, GAGE2E, TRIM49C, CREB3L1, MKX, INSC, CDCA8, JDP2, IRF1, MASP1, RAB3IL1, MMP8, PGA5, HLF, MCUB, FHL2, ISL1, EIF1, PRDM8, TMPRSS6, HKDC1, SAXO5, CMTM7, CFAP61, FAABTP, JMJD6, GAS2L1, NENF, ANKRD34B, POC1A, F10, TDRD6, TAGLN2, SOCS3, SLC52A1, CD37, NUDT4B, TRIM14, LRP4, FAM111B, FZD9, ATG16L2, KCNJ12, ABHD16B, GEM, ADM2, TIMELESS, INPPL1, PPFIBP1, KRTAP5-2, NWD1, TMEM150B, GDF6, PCNA, SLC9A3, MAP3K14, COL4A1, CBX4, WNT11, TBX1, HPX, LYSMD3, PIF1, GAGE12C, JSRP1, ZFAND1, SYT6, TMEM63A, CHAF1B, PLOD2, KCND1, PLD6, ZNF462, TRIM49, MYC, HYAL2, FGD6, PLPPR4, NANS, IRAK2, LZTS3, CRHBP, ESRRB, CPS1, CTSV, CYS1, CTPS1, GAGE2A, VAX1, GPC4, STMND1, AOC3, IFITM10, GRIK1, ABTB3, CRYBG3, FNDC11, KCNF1, SP9, UNC13D, CROT, SLIT3, HHAT, SHMT2, PTTG1, CELSR2, HSPA5, H4C8, NCAPH, MFGE8, LONRF3, AKAP7, ZIC1, PLAC9, CHST2, SERPING1, MSTN, SCD, C18orf54, SLC8A3, NT5C1A, DLGAP5, GPC3, C1orf216, SLC38A1, PLSCR4, RIDA, E2F1, DENND4A, HMGN5, SQSTM1, ARC, PPM1L, DDX11, CTH, PLEKHB1, ATAD2, ARHGDIG, WNT7B, SEC14L3, KIF18B, RHO, MYORG, NEUROD4, RAET1L, BAAT, NTN1, RRAD, INF2, PHLDA2, ZBTB21, TST, ART5, TSPYL2, NEUROG1, IGSF3, BRCA2, PARP1, PLXDC2, POU4F1, CNTN2, OTOP3, SPATA2L, ADRA1B, NEURL1B, CDKN2C, MYO7A, E2F8, INHBE, NEXN, CCR7, CFAP53, CHRFAM7A, RASSF4, LIMD2, MOV10, ARL14EPL, CENPF, PTGS2, RAB39A, OOSP1, IL16, NIBAN1, BHLHE41, SKP2, SH3BGRL, ST8SIA2, STC2, ULBP2, ANXA11, ZNF519, PDGFRA, NR1D2, HELZ2, PLP1, ACLY, KCTD16, DEGS2, UHMK1, KLHL14, QRFPR, BLACAT1, HIVEP2, SPATA21, TINCR, USHBP1, BDH2, STX3, SIGLEC11, MFNG, COL20A1, CARD9, PNLDC1, DLX5, GDF11, CXCL12, TGIF2, INS-IGF2, CCNB1, TAX1BP3, CEBPG, SYTL1, FGFBP3, SBSN, IGFBP5, LHX1, BRCA1, NRARP, TKTL1, CGREF1, TCF3, EFNA4, KCNG1, PACSIN3, DERA, TNFSF13B, VEGFA, CTRB1, CLCN2, MYH6, IGSF9B, PIMREG, NUF2, COL11A1, NFYA, IGDCC3, SFRP1, TRIM45, ABCC11, MMP11, ZNF185, DUSP8, ITK, TOR4A, S100A13, MPEG1, MYCN, VEPH1, SCG2, NETO2, COL2A1, SPATA13, KIRREL2, SLC6A12, SELPLG, JUN, CLDN18, AHCY, B4GALT6, HSP90AA1, RHEBL1, SORD, CALCB, PLEC, FAM181B, AKNA, NMRK2, PSD3, SLC2A9, TEDC2, APOE, VCAM1, SLFN5, CDC20, AURKB, KLHL13, THSD4, LUM, CCDC88C, FGFR3, BIRC5, MCM2, IGFBPL1, AOC2, VWA1, MUC4, TEAD2, UBE2C, BDKRB2, PLAC8L1, SOX21, PARP12, SP8, MTUS1, SCUBE1, FOXO4, ALOXE3, CDC14A, LLGL1, SAPCD2, S100A1, ASPHD1, PCDH18, SLC37A4, E2F2, ALG2, SORBS3, MAP1LC3B, FANCI, RDH12, GMNN, KCP, SLC51A, CELA2A, CEP55, MCM4, DNAH2, KIF19, SFRP4, ADAP1, PER1, GAB1, EBF2, CHRNA5, ORC6, CD300LG, LMNB1, DNAH17, CSF1, CTRC, ACHE, SMC4, FKBP4, GGH, LY6E, DPYSL3, IFIH1, SEMA6A, CCDC62, MYH11, GADD45B, SLC2A1, NOTCH3, HEPH, MCM3, GAGE10, KCNJ18, NAGA, LVRN, SLC5A10, POTEI, H2AC15, HRK, SFXN2, GPA33, PKN3, NPR3, ARMC3, ZNF460, CTSS, FBP1, PXDC1, BTBD17, VCAN, CCNB2, KCNJ8, SACK1G, TSPAN11, TRPM3, MCM6, KLHDC8A, HJURP, HSPH1, ARHGEF17, CPAMD8, LIPA, DNAJA4, POLQ, NCAPG2, PNOC, HID1, TPPP3, DHDH, MYOF, HSP90AB1, PDE4C, TMEM151A, IRF5, BHMT, ERO1B, SARS2, TFPI2, BPIFB1, INSM2, CD14, EPHB2, ST8SIA4, HNRNPA1, CYP2W1, SYNE2, GOLGA6A, ABCC4, DRP2, RGS7BP, TTYH1, PLSCR5, FILIP1L, OLIG3, STK26, CDH2, CTSC, MGST1, CYGB, MMRN1, TNNC2, SLC6A6, TMPRSS13, KCNMA1, SLC33A1, ZNF385C, PLK4, TRAIP, CCND1, FZD5, THBS2, BATF3, NAA40, ST8SIA1, HOXB9, IGSF9, NDC80, APOA1, NHERF4, NOTCH2, CRYAB, TBX2, ECT2, FBXO4, TACC3, IL31RA, DNAJB4, A4GALT, GOLGA6D, BEST1, PFKFB3, SIM1, APOLD1, LRRN1, RIMS3, ASB18, RGL3, MMP1, BMP8B, PKD2L1, NGEF, MPST, REEP4, HSPA4L, NME4, NTRK2, ZNF844, ABI3BP, DZIP1L, CREB5, FAM181A, PVRIG, ADRA1A, PMCH, RAD54B, SETD7, PIWIL2, XRCC2, SLC7A3, ARHGAP11A, ARL4A, MN1, PCDH17, CREBRF, SLC3A2, CDC45, LGALS3, ADGRV1, PLAGL1, MYB, CARHSP1, SMOC1, ID1, TRPM4, RTKN2, CHEK2, RELB, RHOH, DGKE, CHRNA3, SEMA6C, MND1, SLC24A1, CENPK, H1-2, PROM1, TMEM187, ANOS1, GSTK1, PIK3R3, ADAMTS7, C2CD2, TUBB3, NDC1, MVP, PRR5, SACK1H, MYO10, PTPRH, UBE2T, TMEM158, MIMS2, RASSF1, CHRNA1, RHBDF1, ID3, DSC1, TBL1Y, TNFRSF9, MTO1, HOOK1, CDHR2, CLSPN, EMC9, ZBTB2, ADAM19, PLCH1, CENPO, ZNF473, PREX2, GDPD2, TNFAIP3, GLI3, RAI14, FUT5, MTHFD1L, CENPH, SOX9, SERPINB8, LONP1, SLC19A1, FSTL1, NINL, CALY, C21orf58, FBLL1, CLEC4A, KLRK1, DCHS2, DNAAF1, TRIM49B, TRIM54, SYNE3, LSM10, GAGE8, CFAP58, KIF23, TFDP2, H4C5, CTRB2, NKAIN4, IL13RA1, MAST4, VXN, TROAP, VASH1, ZMYND8, HELT, TRIM25, UPP2, H1-4, DUSP5, INPP1, ASNS, NID1, OTUD1, HSPB1, CES3, FAIM2, TEAD4, ALKBH8, FBLN1, PARPBP, CACHD1, ALDH1L2, RUMY4, ENOSF1, EPHA1, ASCL1, FOSL1, FZD8, SLC10A4, BUB1, IFIT2, STXBP2, SNX33, NDNF, CCDC150, GDPD4, MCM10, CDS1, LAMA4, WBP2NL, H2AJ, MUC12, POU3F2, COMT, ANXA1, LRRD1, GINS4, RFPL3, ARMCX1, DIO2, CKB, POU2F2, DCAF12L2, COQ10B, ADGRG6, DLX2, DUSP22, ROPN1B, MXRA8, SKOR2, EMB, KIF11, IMPA2, ZWINT, PPP1R1B, SYNE4, FZD2, RAB6D, DTL, EFS, GLI2, C1S, NDRG2, SH3BP1, SESN2, CCL17, TJP3, KCTD12, PRNP, CNMD, AMOT, KLHL35, RHBDL3, LGALS3BP, IL34, FNDC10, AKAP13, CRISPLD1, TTC36, CDH1, FNDC8, ENPP2, ALPL, FANCD2, SALL4, CTNNAL1, CAP2, PCLAF, CCNJL, HTRA1, SERPINI1, ZNF521, LTBP4, LSMEM2, ARFGEF3, TMEM131L, RFC3, DNAJB1, ESCO2, CENPN, SYT10, PHLDB3, TXNDC5, GRIK3, C22orf23, ASAP3, IRGC, CHST14, SERPINF2, CMSS1, ACSS1, PRDM5, DSN1, PLCB2, FABP7, AJM1, RAD21L1, HAUS1, LGALS4, TCEAL7, GAGE12F, B3GNT4, LRG1, D2HGDH, LHX3, BMP3, SFRP2, SMAD6, SNPH, PKMYT1, AQP7, GOLGA6C, IGFBP4, LRIF1, RGMA, WDHD1, PCDH20, GTSE1, LPL, MXD1, DDIT3, PPID, GAL3ST1, CFP, CFAP44, SPX, FOSL2, DNAJB9, KLF10, TPX2, DEPDC1, SPRY4, TACR1, PTGR1, NPTX2, MIDEAS, DHRS2, UROS, C17orf107, ST18, TTLL13, ACTN2, EMILIN3, NNAT, CYSLTR2, CDCA5, BRINP2, USP43, JAM2, NFIL3, FOXM1, GSX2, TEDC1, NOSTRIN, DGKB, AARS1, CRB1, RAPGEF6, ADRA1D, GSG1L, ARHGAP23, AMIGO2, SORBS1, WEE1, FILIP1, MMP10, IL6R, NES, GAGE12H, PCGF5, NR4A1, TRIP13, MSR1, DPYSL4, ADAMTSL1, KCNK10, LPAR4, MARCKSL1, PLPP3, C2orf66, DSCAM, GCM1, CD300LB, EMP2, ROBO1, SPA17, SDS, ISG15, LRRTM3, GZMM, NCAN, UHRF1, GSTM2, CDCA7L, ARX, RRM1, SLC38A4, SLC6A16, NUSAP1, TFAP2A, FADS3, TP53I13
